Paper: PMC12719073
Source: Rummagene, which extracts columns of genes from supplementary tables. Genes are given as human symbols even where the study used another organism, and not in the table's order.

Column: mmc1.pdf-12-Protein_target
Genes (7): DTL, MCL1, GAPDH, UCHL3, BAX, AR, BAK1

Column: mmc1.pdf-14-UCHL3
Genes (19): OTUD6B, USP37, OTUD7A, OTUD7B, ANKZF1, USP10, USP1, OTUD4, ALG13, OTUD5, USP50, ATXN3, CYLD, USP51, ATXN3L, OTULIN, OTUD6A, PARK7, USP54

Column: mmc1.pdf-14-USP5
Genes (20): COPS5, BAP1, USP16, USP6, USP53, USP17L26, USP19, BRCC3, PSMD14, COPS6, USP11, USP25, USP35, USP34, USP40, USP38, USP20, USP2, USP24, USP36

Column: mmc1.pdf-14-USP42
Genes (20): USP15, JOSD1, USP21, USP32, USP7, VCPIP1, USP28, USP33, USP22, YOD1, USP27X, OTUB1, USP12, UFD1, USP9Y, USP9X, USP13, USP18, USP8, USP17L8

Column: mmc1.pdf-14-USP30
Genes (20): USP3, OTUD1, USP29, USP46, USP47, USP44, UCHL5, OTUD3, OTUB2, JOSD2, USP31, USP17L22, TNIP1, ZRANB1, USP45, USP26, UBXN1, USP17L18, USP17L19, PSMD7

Column: mmc1.pdf-14-MYSM1
Genes (19): USP17L10, TNFAIP3, STAMBP, USP17L17, USP17L21, USP17L11, USP17L20, USP14, USP17L2, EIF3F, EIF3H, USP17L15, MPND, STAMBPL1, VCP, USP48, USP17L13, UCHL1, USP43

Column: mmc1.pdf-19-LINGO1
Genes (9): TERT, GPER1, CPOX, CEP55, RGMA, RUMY1, RACGAP1, CCNA2, CERK

Column: mmc1.pdf-19-TMSB15A
Genes (9): ZNF367, H2AC12, KIF14, OAS3, H2AC4, RUMY3, VASH2, C18orf54, MAP2K6

Column: mmc1.pdf-19-ESCO2
Genes (9): EXO1, RUMY2, TNFRSF18, LRG1, TNFSF10, RRM2, MCM10, UHRF1, NES

Column: mmc1.pdf-19-RAD54L
Genes (9): PIF1, POLQ, HJURP, ORC1, GINS1, RUMY4, SHCBP1, DTL, CDT1

Column: mmc1.pdf-19-CDC45
Genes (8): PKMYT1, BLM, PLK4, SGO1, CKS2, E2F7, ERGIC2, SLC16A7

Column: mmc1.pdf-23-Unnamed_0
Genes (45): ZUP1, CYLD, USP19, USP11, USP35, COPS6, PSMD14, OTUD4, USP2, USP42, ATXN3L, USP6, USP37, BAP1, OTUD7B, USP1, USP5, USP25, USP54, USP24, OTUD6B, OTUD7A, ATXN3, OTUD6A, UCHL3, USP20, OTUD5, UFD1, USP34, USP53, USP50, BRCC3, USP17L26, USP40, ALG13, USP10, USP13, ANKZF1, USP38, PARK7, USP51, USP16, COPS5, OTULIN, USP36

Column: mmc1.pdf-24-DUB
Genes (44): OTUD5, OTUD4, OTUD6B, USP51, USP53, USP13, COPS5, USP40, COPS6, USP19, USP10, USP37, USP42, ATXN3, USP16, USP36, ALG13, PSMD14, BRCC3, USP17L26, USP50, UFD1, UCHL3, USP6, USP2, OTULIN, USP1, OTUD7A, USP25, USP38, USP35, OTUD6A, ANKZF1, CYLD, PARK7, USP34, OTUD7B, USP20, USP24, USP54, USP5, ATXN3L, USP11, BAP1

Column: mmc1.pdf-25-USP9X
Genes (47): OTUB1, USP17L19, JOSD2, USP17L21, VCPIP1, USP46, YOD1, TNFAIP3, USP29, USP28, UBXN1, USP9Y, OTUD3, MYSM1, USP18, USP21, USP17L15, USP33, EIF3H, USP12, USP17L18, TNIP1, OTUB2, USP3, USP7, USP44, USP45, USP47, USP8, JOSD1, USP17L10, USP43, USP15, USP31, USP22, PSMD7, USP27X, USP26, USP32, STAMBPL1, USP14, OTUD1, USP17L8, UCHL5, USP17L22, ZRANB1, USP30

Column: mmc1.pdf-26-USP17L11
Genes (10): USP17L13, UCHL1, USP17L2, STAMBP, USP48, MPND, USP17L17, VCP, USP17L20, EIF3F

Column: mmc1.pdf-29-USP8
Genes (7): USP9X, VCPIP1, MCL1, VCP, ZRANB1, YOD1, GAPDH

Column: mmc1.pdf-29-USP18
Genes (16): USP21, USP26, USP20, USP31, USP32, USP19, USP29, USP3, USP22, USP28, USP24, USP27X, USP33, USP25, USP2, USP30

Column: mmc1.pdf-29-Unnamed_2
Genes (10): USP17L10, USP17L15, USP15, USP17L17, USP16, USP17L18, USP14, USP17L20, USP17L19, USP13

Column: mmc1.pdf-29-Unnamed_3
Genes (12): BAP1, JOSD1, JOSD2, OTUB2, BRCC3, OTUB1, CYLD, ATXN3L, MPND, COPS5, COPS6, MYSM1

Column: mmc1.pdf-30-AR_MCL1
Genes (10): USP9X, USP8, YOD1, VCPIP1, USP6, ZRANB1, VCP, GAPDH, USP7, USP9Y

Column: mmc1.pdf-30-MCL1AR
Genes (18): OTUB2, OTUB1, GAPDH, EIF3F, JOSD2, BAP1, ATXN3, BRCC3, OTUD3, MPND, COPS6, CYLD, EIF3H, COPS5, OTUD1, MYSM1, JOSD1, ATXN3L
